Paper: PMC6388335
Gene lists read by software from the paper's tables and supplementary files (Rummagene). Names were converted to human gene symbols, whatever the organism studied; row order is not kept.

Column: BMRI2019-5742608.nxml--Gene_Symbol
Caption: values as selective measures of the hub genes for each of the key modules (**Table 3**)  The hub genes in the turquoise and blue moduleFCN1S100A9IGSF6HCKCD14TLR2VCANPTAFRGLT1D1MS4A6AABCA5LUC7LRBM6FAM134BCLUAP1GABPB2
Genes (16): ABCA5 CD14 FCN1 GABPB2 GLT1D1 HCK IFT38 IGSF6 LUC7L MS4A6A PTAFR RBM6 RETREG1 S100A9 TLR2 VCAN
